Paper: PMC7960958
Gene lists read by software from the paper's tables and supplementary files (Rummagene). Names were converted to human gene symbols, whatever the organism studied; row order is not kept.

Column: 41420_2021_Article_437.nxml--Name
Caption: interleukins are also altered in animal models of pulmonary fibrosis (Fig. 1 and Table **2**)  Mechanisms of interleukins in pulmonary fibrosisIL-1αIL-1β+IL-4−IL-5IL-6±IL-7IL-8IL-9IL-10IL-11IL-12IL-13IL-17AIL-18IL-22IL-23IL-25 (IL-17E)IL-27IL-32γIL-33IL-37
Genes (13): IL22, IL5, IL7, IL9, IL17A, IL6, IL37, IL11, IL13, IL27, IL4, IL18, IL10
